Paper: PMC3622003
Gene lists read by software from the paper's tables and supplementary files (Rummagene). Names were converted to human gene symbols, whatever the organism studied; row order is not kept.

Column: 213_2012_2939_MOESM1_ESM.doc-0-Gene_ID
Caption: A total of 76 male C57BL/6 mice, 8–**1**  (DOC 248 kb)
Genes (14): RGS16, PLP1, SYPL1, SYT1, NEDD4, KCNAB1, NUMBL, DCLK1, KCNIP3, MAL, SERPINI1, MAPRE2, KCNA1, GABRA1
